Paper: PMC11958880
Gene lists read by software from the paper's tables and supplementary files (Rummagene). Names were converted to human gene symbols, whatever the organism studied; row order is not kept.

Column: 12672_2025_2219_MOESM8_ESM.xlsx-Sheet_1-Unnamed_1; 12672_2025_2219_MOESM9_ESM.xlsx-sheet1-Supplementary_Table_4_Reverse_univariate_MR_analysis_and_estimation_of_horizontal_pleiotropy_and_heterogeneity; 12672_2025_2219_MOESM12_ESM.xlsx-Sheet1-Unnamed_1
Genes (9): CTSE, CTSZ, CTSO, CTSB, CTSF, CTSS, CTSH, CTSG, CTSV
